Source: Rummagene, which extracts columns of genes from supplementary tables. Genes are given as human symbols even where the study used another organism, and not in the table's order.

Genes (38): CCR5, THBS1, COL1A1, SOX2, CCR3, ERBB3, CD9, TRIM28, CHI3L1, CEBPA, P2RX7, ID1, ALYREF, GFAP, VIM, TRPV1, STAT3, STMN4, CNR1, DAB2, OLIG2, S100A4, SNAI1, CD44, CST7, KCNF1, FUT4, CCL5, SOX10, POU5F1, NFKB1, ACSBG1, GPR55, TUBB3, COL1A2, TGFB1, CDH1, PROM1
Column: vdaf015_suppl_supplementary_materials.docx-11-Gene

Paper: PMC11831694
